Source: Rummagene, which extracts columns of genes from supplementary tables. Genes are given as human symbols even where the study used another organism, and not in the table's order.

Genes (7): FASN GAPDH HMGCR HMGCS1 INSIG1 LDLR SCD
Column: crc-24-0120_supplementary_table_1_suppst1.xlsx-Table_S4-Table_S1_Primer_sequences_used_for_quantitative_PCR

Genes (139): ACAP2 ACSS2 ADM AGFG1 ALDH1A1 ANGPTL4 ANKRD37 ANO6 ARFGEF1 ARHGAP18 ARID5B ARNT ATP2C1 BBS9 BHLHE40 BNIP3L CCNG2 CCNI2 CCSER2 CD2AP CD46 CEMIP2 CEP70 CLCN6 CUL4B CUL7 DAAM1 DAPK1 DHCR7 DOK4 DYNC2I1 E2F8 ELL2 ENPP4 ENTPD4 EPHX2 FAAH2 FAM107B FAM13A FDPS FGFR3 FOXO4 FSTL3 GBE1 GBP2 GNAQ GNG12 GOLGA1 GOLGB1 GOLIM4 GPRC5C GRIN3B HEATR5B HMGCR HMGCS1 IDH1 IDI1 INSIG1 JUN KCNK3 KDM3A KDM5B KDM6A KLHDC10 LDLR LGR4 LHFPL6 LPIN1 LRCH3 LSS LZTFL1 MARCHF6 MARVELD1 MMAB MSMO1 MST1 MTFR1L MTHFR MVD MVK MXD1 MXD4 NDRG1 NEURL3 NSUN7 OSMR PADI4 PCMTD1 PDE7B PFKFB4 PHLPP2 PHTF1 PIK3R4 PIM2 PLEKHH1 PLIN2 PNPLA8 PPP1R9A PRDM10 RALGPS1 RB1 RGL3 RP2 RRM2B RSF1 SACK1B SEC24D SETX SH3PXD2A SLC2A14 SLC2A3 SLC35B4 SNX29 SPAG4 SPNS2 SPRY1 SQLE STBD1 STC2 SYDE1 SYT12 TFRC TMEM135 TMEM168 TMEM87B TNNI2 TP53INP2 TPP2 TRIB3 TRPC1 UBE2W UBR3 VCPIP1 WDR81 XPOT ZFP3 ZNF219 ZNF264 ZXDC
Column: crc-24-0120_supplementary_table_4_suppst4.xlsx-gene_up_p_0_02-ILMN_GENE

Genes (11): DHCR24 DHCR7 ELOVL1 ELOVL3 FDFT1 GGPS1 HMGCS1 LDLR MSMO1 PHGDH SQLE
Column: crc-24-0120_supplementary_table_5_suppst5.xlsx-Sheet1-Table_S5_SREBP_target_genes_analyzed_using_the_Kaplan-Meier_Plotter

Paper: PMC11444119
